Paper: PMC7177159
Gene lists read by software from the paper's tables and supplementary files (Rummagene). Names were converted to human gene symbols, whatever the organism studied; row order is not kept.

Column: main.nxml--Treatment_Relative_to_Control_pMCS
Caption: of p values (Figure 6B), as described in Materials and Methods, and upstream regulators20 (**Table 1**)  qPCR Data Analyzed by Ingenuity Pathway AnalysisIL-27.nsIFNGRELAIRF1FOXO1TBK1IL-17A
Genes (6): IL17A, IFNG, TBK1, RELA, IRF1, FOXO1
